Source: Rummagene, which extracts columns of genes from supplementary tables. Genes are given as human symbols even where the study used another organism, and not in the table's order.

Genes (1935): AAGAB, AAK1, ABCA13, ABCA6, ABCA8, ABHD3, ABI3BP, ABLIM2, ABLIM3, ABR, ABTB2, ABTB3, ACAD10, ACAD8, ACADL, ACADM, ACAP1, ACIN1, ACRBP, ACSF2, ACSF3, ACSL1, ACSL3, ACSL5, ACTC1, ACTR8, ACVR2A, ACY1, ADA, ADAM28, ADAMTS1, ADAMTS2, ADAMTS9, ADAMTSL4, ADAP1, ADAR, ADARB1, ADCY1, ADCY3, ADGRD1, ADGRL2, ADHFE1, ADNP, ADORA1, AEBP1, AFAP1L1, AFAP1L2, AFG2B, AGA, AGAP2, AGBL5, AGER, AGFG1, AGL, AGPAT3, AGPAT4, AGRN, AJUBA, AKAP1, AKAP12, AKAP13, AKAP8, AKAP8L, AKT1, AKT1S1, ALDH16A1, ALDH1L1, ALDH3A2, ALDH4A1, ALG2, ALG6, ALKBH7, ALPL, ALS2, AMFR, AMOTL1, AMOTL2, ANAPC2, ANGPTL1, ANGPTL2, ANK2, ANKH, ANKHD1, ANKRD13A, ANKRD17, ANKRD23, ANKRD28, ANKRD29, ANKRD37, ANKRD39, ANKRD9, ANO10, ANO8, ANXA1, ANXA4, ANXA5, ANXA6, AOAH, AOX1, AP2S1, AP3B1, AP3D1, APBB2, APEX1, APMAP, APOD, APP, APRT, ARAP2, ARFGEF1, ARGLU1, ARHGAP12, ARHGAP32, ARHGAP33, ARHGAP35, ARHGAP45, ARHGAP6, ARHGAP8, ARHGEF10L, ARHGEF11, ARHGEF16, ARHGEF19, ARHGEF28, ARHGEF9, ARID1A, ARID2, ARID4B, ARID5A, ARID5B, ARK2C, ARL6IP4, ARMC7, ARMC8, ARMC9, ARMCX4, ARMCX5, ARRB1, ASAP2, ASB1, ASCC2, ASCC3, ASPG, ASPH, ASXL2, ATAD2B, ATF1, ATF2, ATF3, ATG16L2, ATG7, ATG9A, ATOH8, ATOSA, ATP11C, ATP13A3, ATP1A1, ATP2A2, ATP2B4, ATP2C2, ATP5F1B, ATP5F1E, ATP5IF1, ATP6V0B, ATP6V1C1, ATP7A, ATP8A1, ATP9A, ATRN, ATXN7L1, ATXN7L2, AVIL, AXIN1, B4GALT3, B9D1, BABAM2, BACE1, BAIAP2, BANK1, BAP1, BAZ1A, BBC3, BBS1, BBS7, BCAR3, BCCIP, BCL6, BEX3, BHLHE40, BICD1, BICD2, BICDL2, BICRAL, BID, BMF, BMPR2, BRD1, BRD10, BRPF3, BRSK2, BTBD2, BUB3, C11orf68, C14orf93, C15orf61, C16orf89, C18orf32, C19orf44, C1QTNF1, C1R, C1S, C1orf116, C1orf52, C3orf52, C8orf58, C8orf82, C9orf72, CA11, CA2, CA4, CABLES1, CACNA1I, CACNB3, CADM1, CALCA, CALM3, CALML4, CALU, CAMK2D, CAPN1, CAPN7, CAPZB, CARNS1, CARTPT, CASC3, CAST, CAT, CAV1, CAVIN3, CBFA2T3, CBLB, CBLL1, CBS, CCDC183, CCDC50, CCDC80, CCDC88B, CCDC88C, CCDC92, CCDC93, CCDC9B, CCHCR1, CCM2, CCM2L, CCN5, CCND3, CCNG2, CCT2, CD14, CD163, CD164, CD22, CD2BP2, CD36, CD37, CD47, CD58, CD6, CD7, CDADC1, CDC34, CDC37L1, CDC42BPA, CDC42BPB, CDC42EP3, CDCA3, CDH11, CDH16, CDH6, CDK13, CDK16, CDK18, CDK19, CDK2, CDK20, CDK5RAP1, CDK5RAP2, CDKL2, CDKN1A, CDS2, CELF2, CELSR2, CEMIP, CENPV, CEP128, CEP250, CEP290, CEP350, CEP57, CEP89, CEPT1, CES4A, CFAP119, CFAP298, CFAP46, CFAP69, CFD, CFI, CFL2, CGN, CHAMP1, CHD1L, CHD4, CHD6, CHI3L1, CHI3L2, CHKA, CHMP2A, CHN1, CHRD, CHRDL1, CIAO3, CIRBP, CISD3, CLASP2, CLCN2, CLDN7, CLDND1, CLDND2, CLEC10A, CLEC2B, CLIC3, CLIC5, CLINT1, CLIP4, CLK1, CLK4, CLMN, CLN5, CLPTM1, CLSTN3, CLTC, CLYBL, CMC2, CMTM4, CNNM3, CNOT12, CNP, CNR1, CNTFR, CNTN6, CNTNAP1, CNTRL, COA6, COASY, COBLL1, COG1, COG4, COL11A2, COL14A1, COL17A1, COL18A1, COL1A1, COL1A2, COL27A1, COL3A1, COL4A5, COL6A1, COL6A3, COL9A3, COMMD10, COMMD7, COQ3, COQ9, CPAP, CPNE2, CPNE5, CPOX, CPSF4, CPSF6, CPT1B, CPVL, CPZ, CRAMP1, CREB1, CREB5, CREBZF, CRELD1, CREM, CRLF1, CRMP1, CRTC1, CRYAB, CRYGN, CSF1R, CSK, CSKMT, CSNK2A2, CST3, CSTF3, CTDP1, CTIF, CTNNAL1, CTNNBL1, CTPS1, CTSA, CTSE, CTSF, CUX1, CWC15, CXCL12, CYB561D2, CYB5B, CYFIP2, CYLD, CYP19A1, CYREN, CYSTM1, CYTH1, CZIB, DAB2, DBN1, DBP, DCAF1, DCLK1, DCN, DCP1B, DCUN1D4, DCXR, DDAH1, DDB2, DDIT3, DDRGK1, DDX1, DDX24, DDX31, DDX39A, DDX43, DDX47, DDX5, DDX60L, DEDD, DEDD2, DEF6, DEGS2, DENND1A, DENND1C, DERL1, DERL3, DGCR8, DGKI, DHRS12, DHX15, DHX16, DHX35, DHX58, DIAPH1, DIAPH2, DIO1, DIPK1B, DKK3, DLC1, DLG2, DMAP1, DMXL1, DNAAF11, DNAAF3, DNAAF5, DNAJA4, DNAJB12, DNAJB2, DNAJB4, DNALI1, DNASE1L2, DNM3, DNMBP, DNMT1, DNTTIP1, DOCK2, DOCK6, DOCK7, DOLPP1, DPEP1, DPM2, DPP7, DPP8, DPYD, DPYSL3, DRC2, DRC3, DRC4, DRC9, DROSHA, DSP, DTX1, DUOXA2, DUS2, DUSP14, DUSP15, DUSP23, DUSP3, DUT, DYNC1LI2, DYNC2I1, DYRK1B, DYRK2, DYSF, DZIP1L, E2F4, E2F5, EARS2, EBF1, EBF3, EBF4, ECH1, ECSIT, EDA, EDEM2, EDEM3, EDN3, EED, EFCAB13, EFCAB7, EFEMP2, EFR3A, EFTUD2, EGFL7, EGFR, EGLN2, EHBP1, EHBP1L1, EIF2AK3, EIF2B4, EIF2S1, EIF3G, EIF4E3, EIF4ENIF1, EIF4G1, ELAC2, ELANE, ELMO3, ELN, EMC10, EMCN, EMILIN1, EML1, EML5, EMP3, EMSY, ENKD1, ENOX2, ENPP2, ENTREP1, EPAS1, EPB41L2, EPB41L5, EPC1, EPC2, EPHA4, EPHB1, EPHX2, EPOR, EPS8, ERBB2, ERCC2, ERF, ERI2, ERMARD, ESAM, ESR1, ESRP1, ESYT1, ETFA, ETS1, ETV4, EVA1A, EVA1B, EXOC6, EXOSC9, EZR, F10, FAAH, FAAH2, FAM120B, FAM120C, FAM174B, FAM184A, FAM20A, FAM20C, FAM229A, FAM3A, FAM50A, FAM50B, FAP, FASTK, FASTKD3, FASTKD4, FBLN2, FBLN7, FBXL17, FBXL19, FBXO22, FBXO3, FBXO32, FBXO4, FBXO42, FBXO7, FBXW5, FCMR, FCSK, FECH, FER, FERMT2, FGD3, FGF17, FHIP1B, FIBP, FJX1, FKBP10, FKBP2, FLI1, FLNA, FLOT1, FLRT2, FMC1-LUC7L2, FMNL2, FMNL3, FN3K, FNDC1, FNDC4, FOS, FOSL2, FOXK2, FRMD4A, FRY, FRYL, FSAF1, FTCDNL1, FTSJ3, FXR1, FXR2, FXYD1, FZR1, G6PD, GABPB1, GABRE, GADD45B, GALNT17, GALNT9, GARIN5A, GAS2L1, GATAD2A, GATM, GBP2, GCFC2, GCLC, GCSAM, GDPD5, GEM, GET1, GFRA2, GFUS, GGACT, GGNBP2, GIGYF2, GIT1, GLA, GLB1, GLCCI1, GLI3, GLIS3, GLMN, GLS, GMDS, GMNN, GMPR2, GNB3, GNLY, GNPAT, GOLGA1, GOLGB1, GPAA1, GPAM, GPATCH2, GPATCH2L, GPATCH4, GPC3, GPC4, GPD1L, GPR107, GPR162, GPR68, GPRC5B, GPRIN2, GPT, GRAMD1C, GRAMD2A, GRB10, GRB14, GRIK5, GRN, GRPEL1, GRTP1, GSDME, GSE1, GSK3B, GSN, GSTA4, GSTT1, GUK1, GYS1, HAAO, HACE1, HAGHL, HAPLN3, HAUS7, HCLS1, HDDC3, HDHD5, HDLBP, HEATR1, HECTD2, HECTD4, HECW2, HELQ, HEMK1, HERPUD1, HES4, HEXB, HEXIM2, HGD, HGF, HHATL, HHEX, HID1, HIPK1, HIRIP3, HIVEP3, HLA-DMA, HLA-DMB, HLA-DQB1, HLF, HMCN1, HMG20A, HMG20B, HNRNPA2B1, HNRNPH3, HNRNPLL, HNRNPM, HNRNPUL2, HPN, HR, HSBP1L1, HSD17B14, HSD17B4, HSF1, HSPA12B, HSPB7, HSPG2, HSPH1, HYAL2, HYI, IARS1, IBTK, ICA1, ICAM2, ID3, IDE, IDH3G, IER3, IFI16, IFI27, IFRD2, IFT140, IFT25, IFT27, IFT88, IGF1, IGFBP3, IGSF9B, IL10RA, IL11RA, IL17D, IL17RB, IL18BP, IL1R1, IL2RG, IMMP2L, IMPDH2, ING1, ING3, INO80E, INPP4A, INPP4B, INSIG2, INSYN1, INTS10, INTS6L, IP6K3, IPO11, IQCJ-SCHIP1, IQGAP1, IQSEC2, IRF2BP2, ITFG1, ITGA1, ITGA10, ITGA5, ITGA6, ITGA7, ITGA8, ITGAE, ITGAV, ITGB2, ITGB3BP, ITGB4, ITGB6, ITGBL1, ITIH3, ITIH4, ITM2A, ITM2B, ITPA, ITPR1, ITPRID2, IVNS1ABP, JADE2, JAM3, JAML, JCAD, JMJD1C, JTB, KALRN, KANSL1, KANSL1L, KANSL2, KAT6B, KAT8, KAZALD1, KCNAB1, KCNIP3, KCNJ16, KCNMA1, KCNT2, KCTD13, KDM1B, KDM3B, KDM4C, KDM5A, KDM7A, KIF16B, KIF1A, KIF22, KIFAP3, KLC4, KLF13, KLF6, KLHDC9, KLHL18, KLHL3, KLK1, KMT5B, KRT7, KTN1, KY, L3MBTL2, L3MBTL4, LAMB1, LANCL2, LARP4B, LARP6, LAS1L, LCN10, LCN2, LDLRAD2, LEMD3, LENG8, LGALS3BP, LGI4, LIG1, LIMCH1, LIMS2, LIPE, LMAN2, LMF1, LMNA, LMNB2, LMNTD2, LNX1, LOXL1, LOXL3, LPCAT1, LRATD1, LRIF1, LRIG3, LRP1, LRP12, LRP1B, LRP5, LRRC32, LRRC34, LRRC43, LRRC45, LRRK1, LRRK2, LSM7, LSP1, LTBP1, LTBP4, LUM, LYPLAL1, LYRM9, LYSMD2, LYSMD4, LYST, LZIC, LZTFL1, MACROD1, MADCAM1, MAEA, MAGED1, MAGOH, MAN2B1, MANF, MAP2, MAP3K1, MAP3K7, MAP3K8, MAP6, MAPK12, MAPK3, MAPK8, MAPRE2, MARCHF6, MARF1, MARK1, MARVELD1, MAT2B, MAX, MB, MBD2, MBD5, MBD6, MBNL1, MBNL2, MBOAT2, MBP, MBTPS1, MCM3AP, MCM9, MCOLN1, MCTS1, MCUB, MDK, MECP2, MED14, MED19, MED23, MED7, MEF2D, MEGF8, MEIS1, MELTF, METTL25B, MFGE8, MFSD1, MFSD2A, MGA, MGAT1, MGP, MIDN, MIEN1, MIIP, MINPP1, MITD1, MKKS, MKLN1, MKNK2, MLLT1, MLLT3, MLPH, MMP19, MMP2, MMP25, MMP28, MMRN1, MOB2, MOB3C, MOGS, MON1A, MORN1, MOSPD3, MPDZ, MPG, MPP7, MPZ, MRAS, MRC2, MRFAP1L1, MRGPRF, MROH7, MRPL46, MRPL47, MRPL55, MRPS14, MRPS25, MRPS34, MRTFB, MSH6, MSI2, MSL1, MT1F, MTA2, MTCH2, MTERF2, MTERF4, MTFR1, MTG1, MTM1, MTMR10, MTOR, MTR, MTRF1, MTSS1, MTUS1, MUC1, MUC15, MX2, MXI1, MXRA8, MYD88, MYG1, MYH11, MYH14, MYL4, MYL5, MYL6, MYL6B, MYO18A, MYO1B, MYO1F, MYO5A, MYO5C, MYOF, MYSM1, MZF1, N4BP2L1, NAB2, NAGA, NAGPA, NAPA, NAPEPLD, NARS1, NAT14, NAV2, NBEA, NCALD, NCF4, NCKAP5L, NCKIPSD, NCS1, NDEL1, NDFIP2, NDRG1, NDUFAF6, NECAB3, NEDD9, NEK3, NEK9, NELFCD, NELFE, NENF, NEO1, NEURL2, NEXN, NFASC, NFATC1, NFE2L2, NFIA, NFIC, NFIX, NFKBIA, NIBAN2, NICOL1, NIN, NINJ2, NIPAL3, NIPBL, NIT2, NKTR, NME5, NMNAT2, NMRAL1, NMT1, NOD1, NOL4L, NOSTRIN, NOTCH4, NOVA1, NOVA2, NPDC1, NPL, NPM2, NPNT, NPTN, NR2C1, NR2C2, NR2C2AP, NR3C2, NR4A2, NR4A3, NRBP1, NRP2, NRSN2, NSD3, NSDHL, NSMF, NT5DC1, NT5M, NTHL1, NUCB1, NUDT14, NUDT16L1, NUDT5, NUDT6, NUP188, NUP42, OAF, OARD1, OAS1, OCA2, OGT, OLFML1, OLFML2B, OLFML3, ORAI3, OS9, OSBPL1A, OSBPL3, OSCP1, OSGEPL1, OVOL2, OXA1L, OXSM, P2RY2, P3H2, P4HTM, PABIR2, PAK3, PALLD, PALMD, PAM, PANK4, PARM1, PARP10, PARP9, PASK, PATZ1, PAXBP1, PAXX, PC, PCBP4, PCCA, PCED1A, PCGF2, PCGF5, PCLO, PCM1, PCNX1, PCOLCE, PCSK2, PCTP, PDE1B, PDE2A, PDE4D, PDE5A, PDE8A, PDE9A, PDGFB, PDLIM2, PDLIM3, PELI3, PELO, PELP1, PER3, PEX1, PEX19, PFKFB2, PFKL, PGAP3, PHB2, PHF19, PHF2, PHKB, PHLDB2, PHLPP1, PHPT1, PICK1, PID1, PIERCE1, PIGQ, PIH1D1, PIH1D2, PIK3CB, PIK3IP1, PIK3R1, PIK3R3, PIK3R5, PIP5KL1, PITPNA, PITPNB, PJA1, PJVK, PKD2, PKIG, PLA2G2A, PLB1, PLBD1, PLCB1, PLCD1, PLCD4, PLCG2, PLCH2, PLEKHG5, PLEKHM2, PLIN1, PLOD2, PLOD3, PLP1, PLPBP, PLS3, PLSCR1, PLSCR4, PLTP, PLXDC2, PLXNB2, PMEPA1, PMM1, PMPCB, PNKD, PNP, PNPLA7, PODN, PODXL, POFUT2, POFUT4, POGK, POGZ, POLI, POLL, POLR1B, POLR2G, POLR3B, POLR3E, POMC, POR, PORCN, POSTN, POT1, POU2AF3, PPARGC1A, PPFIA1, PPFIA3, PPIG, PPM1A, PPM1G, PPM1J, PPM1M, PPP1CB, PPP1R13B, PPP1R14A, PPP1R16A, PPP1R16B, PPP1R21, PPP1R3E, PPP1R7, PPP1R9B, PPP3CB, PPP4C, PPP4R1, PPP6R1, PPP6R3, PPWD1, PRDM1, PRDM16, PRDM2, PREPL, PREX1, PRKACB, PRKAG2, PRKCE, PRKCH, PRKRA, PRMT2, PROSER2, PRPF38B, PRPF8, PRR14, PRR29, PRRC2B, PRRT2, PRTG, PRUNE2, PSMA3, PSMA4, PSMB10, PSMB4, PSMC4, PSMD6, PSME4, PSMF1, PTCH1, PTER, PTGDS, PTGES2, PTGFRN, PTGS2, PTH1R, PTHLH, PTK2B, PTPA, PTPDC1, PTPN13, PTPN21, PTPRB, PTPRD, PTPRE, PTPRF, PTPRN2, PTPRS, PTS, PTTG1IP, PUF60, PUM1, PVR, PWWP2A, PWWP3B, PYCR2, PYM1, QSOX1, QTGAL, QTRT1, R3HDM1, RAB11FIP3, RAB11FIP5, RAB17, RAB24, RAB2A, RAB30, RAB3GAP2, RAB40C, RAB5IF, RAB6B, RABGAP1L, RABGGTB, RAC3, RAD50, RAD51C, RAD54L, RAI2, RALY, RANBP17, RAP1GAP, RAPGEF1, RAPGEF4, RARA, RARB, RARS1, RASAL3, RASGRF2, RASIP1, RASL10A, RASSF4, RASSF7, RB1, RBM11, RBM14, RBM22, RBM25, RBM26, RBM42, RBM45, RBM47, RBP5, RBPMS2, RCAN2, RCN3, RDH11, RECK, RELA, RELCH, RELL2, RER1, RESF1, REV3L, RFNG, RFTN1, RGMA, RGS1, RGS19, RHBDD2, RIC1, RILP, RILPL1, RIN1, RIN2, RIOX2, RIPK3, RIPOR1, RIPOR2, RIPOR3, RMP64, RNASEH2B, RNASEH2C, RNASET2, RND3, RNF103, RNF128, RNF166, RNF217, RNF34, RNF40, RNF41, RNF8, RNH1, RNPEP, RPLP2, RPRD2, RPS6KL1, RPTOR, RPUSD1, RSF1, RSKR, RTL5, RTN2, RTN4, RUNX1, RUSC1, RUSF1, RUVBL1, RXYLT1, S100A13, S100A16, S100A4, S100A5, SACM1L, SAMD13, SAP18, SAP30L, SARM1, SAT1, SAT2, SATB1, SBF1, SBNO2, SC5D, SCAF4, SCAMP5, SCARB1, SCFD1, SCPEP1, SCRIB, SDC2, SDCBP2, SEC14L2, SEC16A, SEC24C, SEC61A1, SECISBP2L, SELENBP1, SEMA6A, SEMA6C, SENP1, SENP6, SEPTIN5, SEPTIN6, SERP1, SERPINA1, SERPINI1, SESTD1, SETD2, SETDB2, SETX, SF3A2, SFMBT1, SFRP1, SFTA2, SGCD, SH2D3C, SH3BGR, SH3BGRL3, SH3BP5L, SH3D19, SH3GLB1, SH3KBP1, SHANK2, SHOC2, SHROOM3, SIGLEC1, SIK3, SIKE1, SIL1, SIPA1L2, SIRT7, SIX5, SLA, SLC12A9, SLC15A3, SLC15A4, SLC17A9, SLC19A1, SLC1A5, SLC20A2, SLC22A17, SLC22A23, SLC25A12, SLC25A17, SLC25A25, SLC25A35, SLC25A39, SLC26A7, SLC27A3, SLC2A4RG, SLC35A1, SLC35A2, SLC35B2, SLC35D2, SLC36A4, SLC38A10, SLC38A12, SLC38A2, SLC39A10, SLC39A14, SLC39A7, SLC3A2, SLC43A3, SLC44A1, SLC44A2, SLC44A3, SLC66A2, SLC6A12, SLC6A16, SLC75A1, SLC7A6, SLC7A8, SLC9A1, SLC9A9, SLCO3A1, SLCO4A1, SLIT3, SMAD6, SMAP2, SMARCA1, SMARCA2, SMARCA4, SMARCD2, SMCHD1, SMG6, SMG9, SMIM20, SMIM29, SMIM8, SMOX, SMPD1, SMPDL3B, SMTN, SMYD2, SNAPC2, SNAPIN, SND1, SNED1, SNRNP25, SNU13, SNX24, SNX33, SNX8, SORBS1, SORL1, SOX12, SOX15, SPARC, SPARCL1, SPART, SPATA13, SPATA20, SPATA24, SPG7, SPHK1, SPHK2, SPICE1, SPIDR, SPMIP8, SPOCK2, SPON2, SPSB3, SPTAN1, SPTBN1, SPX, SQSTM1, SRA1, SREK1, SRF, SRM, SRP54, SRPX, SRSF1, SRSF7, SSH3, SSNA1, ST3GAL3, ST3GAL4, ST6GAL1, STAB1, STAM2, STAMBP, STARD13, STARD5, STIM2, STIMATE, STK17A, STK38L, STOML1, STON1, STRIP1, STRN4, STX6, STXBP2, SUCO, SULT1C2, SUN2, SUPT3H, SYCE1L, SYDE1, SYNE1, SYNE2, SYNGR1, SYNM, SYNPO2, SYTL2, TACC1, TACC3, TAF10, TAF2, TAL1, TAMALIN, TANC1, TANK, TAPBPL, TARBP1, TBC1D10B, TBC1D16, TBC1D2, TBC1D23, TBL1X, TBX2, TBX3, TCAP, TCEA2, TCEAL8, TCF25, TCF3, TCHP, TDRD9, TDRKH, TEAD3, TECPR2, TEF, TEFM, TENT2, TENT4B, TET2, TEX10, TEX261, TFG, TFPT, TG, TGFB2, TGFBI, TGM1, TGM2, THAP2, THAP4, THBS1, THEMIS2, THRA, THY1, TIAM2, TIMP1, TJP2, TLE5, TLE6, TLN2, TM9SF4, TMC4, TMCO4, TMEM100, TMEM121, TMEM123, TMEM126B, TMEM139, TMEM164, TMEM165, TMEM175, TMEM176B, TMEM184B, TMEM201, TMEM214, TMEM222, TMEM234, TMEM237, TMEM242, TMEM25, TMEM253, TMEM39A, TMEM59L, TMEM64, TMEM74B, TMEM88, TMTC2, TMUB1, TMX3, TNC, TNFAIP2, TNFRSF12A, TNFRSF14, TNFRSF4, TNFSF12, TNNT3, TNPO2, TNRC6B, TNRC6C, TOP1MT, TOP2B, TOPORS, TP53I11, TP53I3, TPM2, TPO, TPP1, TPPP3, TPRA1, TPRN, TPST2, TRADD, TRAF1, TRAK1, TRAPPC12, TRAPPC14, TRAPPC3, TRAPPC5, TRIB2, TRIM25, TRIM41, TRIM47, TRIP6, TRIT1, TRMO, TRMT1L, TRMT44, TRPC4AP, TRRAP, TSC2, TSC22D2, TSC22D3, TSEN34, TSFM, TSHR, TSLIG3A, TSPAN17, TSPAN8, TSPAN9, TSPYL2, TSTD1, TTC12, TTC38, TTYH3, TUBA4A, TUSC3, TUT1, TXLNA, TXNDC5, TXNIP, TYMP, TYMS, TYROBP, TYW3, U2SURP, UAP1, UBALD1, UBALD2, UBE2A, UBE2E1, UBE2G1, UBE2I, UBE2J2, UBE2Q2, UBE2Z, UBN1, UBN2, UBP1, UBTF, UBXN1, UBXN11, UBXN4, UBXN6, UCHL3, UCK2, UGP2, ULK2, ULK4, UQCC6, UROD, USB1, USF2, USP11, USP24, USP30, USP36, USP40, USP46, USP5, USP53, VAMP1, VANGL1, VAPB, VARS2, VASP, VCAM1, VCL, VEGFB, VEGFD, VIPR1, VIT, VPS13A, VPS13B, VPS13C, VPS26B, VPS45, VPS72, VSIG4, VWA5A, VWA7, WAC, WAPL, WASF3, WASHC5, WDR13, WDR20, WDR33, WDR5, WDR86, WDTC1, WFDC3, WHRN, WNT4, WRAP73, WSCD2, WWOX, WWP2, XBP1, XPA, XPC, XPO1, XPO5, XPO7, XPR1, XRCC4, XXYLT1, YAE1, YARS1, YBX2, YIF1A, YIPF1, YIPF2, YKT6, YPEL5, ZBTB1, ZBTB16, ZBTB47, ZBTB7C, ZC3H13, ZC3H18, ZDHHC16, ZDHHC18, ZDHHC4, ZEB2, ZFAND2A, ZFAND3, ZFP62, ZFPM1, ZGPAT, ZHX3, ZMAT1, ZNF142, ZNF175, ZNF185, ZNF202, ZNF205, ZNF213, ZNF219, ZNF235, ZNF239, ZNF318, ZNF337, ZNF385A, ZNF404, ZNF414, ZNF418, ZNF444, ZNF449, ZNF462, ZNF467, ZNF473, ZNF502, ZNF511, ZNF518B, ZNF547, ZNF574, ZNF577, ZNF579, ZNF580, ZNF582, ZNF608, ZNF623, ZNF646, ZNF711, ZNF740, ZNF768, ZNF775, ZNF800, ZNF839, ZNF84, ZSCAN32, ZXDC, ZZEF1, ZZZ3
Column: supp_gr.216721.116_Supplemental_Data_S2.xlsx-Thyroid_IR-TE-MAPKAPK3
Caption: Supplemental Material

Genes (1484): ABCA7, ABCB8, ABCC3, ABHD16A, ABHD3, ABHD5, ABR, ACAA1, ACADVL, ACAP1, ACBD6, ACIN1, ACRBP, ACSF2, ACSL1, ACSL3, ADA, ADAM10, ADAM8, ADAMTS2, ADAMTSL4, ADD1, ADD3, ADGRG3, ADGRG5, ADGRL1, ADM, ADNP, ADORA3, AFTPH, AGPAT3, AGPAT4, AIF1, AKAP13, AKAP19, AKAP8L, AKT1, AKT1S1, ALKBH7, ALOX5, ALPL, AMDHD2, AMPD2, ANAPC2, ANAPC5, ANAPC7, ANK1, ANKH, ANKHD1, ANKRD10, ANKRD13A, ANKRD13D, ANKRD37, ANKRD9, ANPEP, ANXA1, ANXA4, ANXA5, ANXA6, AOAH, AP2M1, APBB1IP, APBB3, APH1A, APMAP, APOA2, APRT, ARAP1, ARAP2, ARAP3, ARF3, ARFGEF1, ARG1, ARGLU1, ARHGAP24, ARHGAP30, ARHGAP4, ARHGAP45, ARHGAP9, ARHGDIA, ARHGEF18, ARHGEF2, ARHGEF40, ARID1A, ARID4B, ARID5A, ARID5B, ARIH1, ARL8A, ARMC7, ARMCX3, ARNT, ARPC5L, ARRB1, ARSA, ASAH1, ASB1, ASCC2, ASH1L, ASPH, ASXL1, ASXL2, ATF7IP, ATG13, ATG16L2, ATG4B, ATG7, ATIC, ATOSB, ATP11A, ATP11B, ATP13A3, ATP2A2, ATP2A3, ATP2B1, ATP2B4, ATP5F1B, ATP5F1E, ATP5IF1, ATP6V0A1, ATP6V0B, ATP6V0D1, ATP6V1C1, ATXN1, AUP1, AURKAIP1, AVIL, AVL9, AXIN1, BABAM2, BAG6, BAIAP2, BANK1, BAZ1A, BAZ2A, BBC3, BCKDHA, BCKDK, BCL3, BCL6, BCL7B, BHLHE40, BICD2, BID, BIN1, BIN3, BIRC2, BLCAP, BLTP3B, BMAL1, BNIP2, BRAP, BRD10, BRD4, BSCL2, BTAF1, BTBD2, BTK, BUB3, C18orf32, C1orf122, C21orf91, C9orf72, CA1, CA4, CABIN1, CACNA2D4, CALM3, CALML4, CANT1, CAPN1, CAPN3, CAPNS1, CAPZB, CARD9, CARM1, CARS2, CASC3, CBFA2T3, CBLL1, CCDC17, CCDC50, CCDC88B, CCDC88C, CCDC9, CCM2, CCNG2, CCNJL, CCNK, CCNL1, CCNL2, CD163, CD163L1, CD164, CD2BP2, CD37, CD44, CD47, CD53, CD6, CD63, CD69, CD7, CD81, CD86, CD9, CDA, CDADC1, CDC34, CDC42EP3, CDC42SE1, CDC50A, CDH23, CDK12, CDK13, CDK16, CDK19, CDK5RAP2, CDKN1C, CDKN2C, CDS2, CELF2, CEMIP2, CENPM, CEP350, CEP57, CEP63, CEPT1, CERS2, CERT1, CFAP410, CFAP45, CFD, CFP, CGGBP1, CHD1L, CHD2, CHD4, CHERP, CHI3L1, CHI3L2, CHIT1, CHKA, CHMP1A, CHMP7, CHST15, CHTOP, CIMAP1B, CIRBP, CKLF, CLDND1, CLEC10A, CLEC12A, CLEC2B, CLEC3B, CLEC4A, CLIC3, CLINT1, CLK1, CLK4, CLMN, CLN5, CLPTM1, CLPTM1L, CLTC, CMC1, CNOT3, CNOT8, CNP, CNST, CNTROB, COASY, COG1, COG4, COG5, COL18A1, COMMD7, COPZ1, CORO1B, CORO1C, CORO7, COX7C, CPD, CPEB2, CPEB4, CPNE1, CPSF6, CRACR2A, CRADD, CREB1, CREB5, CREBBP, CREBRF, CREBZF, CREM, CRTC1, CSF3R, CSK, CST3, CTBS, CTCF, CTDP1, CTDSP1, CTNNB1, CTSA, CTSF, CUL3, CUL4A, CUTA, CUX1, CXXC1, CYB5R1, CYBA, CYFIP2, CYLD, CYP27A1, CYREN, CYRIA, CYSTM1, CYTH1, CYTH4, D2HGDH, DAB2, DAPK3, DAXX, DBNL, DCAF5, DCAF8, DCK, DCP2, DCPS, DCTPP1, DCXR, DDAH2, DDIT3, DDRGK1, DDX17, DDX39A, DDX39B, DDX41, DDX42, DDX5, DDX60L, DECR1, DEDD2, DELE1, DENND1A, DENND2D, DENND3, DENND4B, DENND5A, DERL3, DGAT1, DGAT2, DHPS, DHRS12, DHRS13, DHRS9, DHX15, DHX34, DHX38, DHX8, DIAPH1, DIDO1, DLG4, DLGAP4, DMTN, DMXL2, DNAH17, DNAJA4, DNAJB11, DNAJB12, DNAJB2, DNAJC4, DNASE1L1, DNM2, DNMT3A, DOCK2, DOCK4, DOCK5, DOK2, DOK3, DPM2, DPP7, DPYD, DUS2, DUSP3, DUSP6, DVL1, DVL3, DYRK1A, DYRK4, DYSF, EBP, EEPD1, EGLN2, EHBP1L1, EIF2AK1, EIF2B5, EIF2S1, EIF4E3, EIF4G3, EIF6, ELAPOR1, ELL, ELMO2, ELOVL5, EMC9, EMD, EME2, EML3, EML4, ENG, EPC2, EPHB1, EPOR, EPS15, EPS15L1, ERF, ERICH1, ERLIN1, ERN1, ETNK1, ETV3, ETV6, EVL, EXOC7, F5, FAM110A, FAM120B, FAM13A, FAM229A, FAS, FASTK, FBRS, FBXL19, FBXL5, FBXL6, FBXO11, FBXO3, FBXO7, FBXW5, FCHO2, FCHSD1, FCSK, FERMT3, FES, FGD3, FGR, FHIP1B, FHIT, FHOD1, FKBP15, FKBP2, FLII, FLNA, FLOT1, FLOT2, FMNL1, FOLR2, FOS, FOSL2, FOXK2, FOXO4, FUS, FXR1, FXYD1, FYB1, FYN, FZR1, GAB2, GAB3, GABARAPL2, GADD45B, GAK, GALC, GALNS, GALNT2, GAPT, GART, GAS7, GATAD2A, GBA2, GBE1, GBP2, GCA, GCH1, GDI1, GDPD3, GFUS, GGNBP2, GIGYF2, GIMAP4, GIT2, GLA, GLB1, GLI4, GLIPR1, GLS, GLUL, GMPR2, GNB1, GNG2, GNL1, GNLY, GOLT1B, GOSR2, GPAA1, GPBAR1, GPR107, GPR146, GPR84, GRAMD1A, GRAP2, GRB10, GRK2, GRN, GSAP, GSK3B, GSN, GSPT1, GSS, GTF3A, GTF3C1, GTF3C2, GTF3C5, GUK1, H2AC6, HAUS7, HCCS, HCFC1, HCFC1R1, HCLS1, HDAC3, HDAC4, HDAC5, HDAC7, HDLBP, HEBP2, HELZ, HEMK1, HEXA, HEXB, HGF, HIPK1, HIPK2, HK1, HK3, HLA-DMA, HLA-DMB, HLA-DQB1, HMBS, HMGCR, HNRNPA2B1, HNRNPH3, HNRNPLL, HNRNPM, HNRNPUL2, HOPX, HPGD, HSPA14, HSPA4, HSPBAP1, HSPH1, HUWE1, HYI, ICAM3, IDH3B, IFI16, IFI27L2, IFITM1, IFRD1, IGF2R, IGFBP7, IGFLR1, IGHMBP2, IKBKB, IKZF1, IL10RA, IL18RAP, IL1RAP, IL21R, IL2RG, ILF3, ILRUN, IMP4, INF2, ING3, INO80E, INPP4A, INPP5A, INSIG1, INTS11, INTS3, IP6K1, IP6K2, IPCEF1, IQGAP1, IQGAP2, IQSEC1, IQSEC2, IRAK3, IRF2BP2, IRF7, IRF8, ITCH, ITGA4, ITGA5, ITGAM, ITGB7, ITIH4, ITK, ITM2B, ITPRID2, IVNS1ABP, JADE2, JAML, JAZF1, JMJD1C, JOSD2, JTB, KAT8, KBTBD2, KCNAB2, KCNE1, KCNH2, KCNMA1, KCTD10, KDM2A, KDM2B, KDM3A, KDM4C, KHDRBS1, KHNYN, KIAA0040, KIF13A, KIF22, KLC1, KLF13, KLF3, KLF6, KLHDC8B, KLHL36, KMT2D, KMT5B, KPNA1, KRT13, LAMTOR4, LARP4B, LAT, LATS1, LBR, LCAT, LCK, LDLRAP1, LGALS8, LIN7A, LMBR1L, LMF1, LMNA, LMNB1, LPCAT1, LPCAT4, LRCH4, LRP1, LRPPRC, LRRC14, LRRFIP2, LSM1, LSP1, LST1, LTA4H, LTB, LTBP3, LUC7L3, LYN, LYST, LZTR1, MACF1, MACROH2A1, MAEA, MAGED2, MAML1, MAN1B1, MAN2A2, MAN2B1, MAP1LC3A, MAP2K3, MAP2K6, MAP3K1, MAP3K3, MAP3K5, MAP3K8, MAP4, MAP4K4, MAP7D1, MAPK13, MAPK14, MAPK3, MAPRE2, MARCHF5, MARCHF6, MARCHF7, MARCHF8, MARF1, MARK2, MARK3, MAX, MBD1, MBD2, MBD4, MBD6, MBNL3, MBOAT2, MBOAT7, MBP, MBTPS1, MCEMP1, MCMBP, MCOLN1, MCTP1, MCTP2, MCUB, MDC1, MDH2, MECP2, MED13, MED14, MED23, MED25, MED7, MEF2A, MEF2B, MEF2D, METTL22, METTL26, MFNG, MFSD1, MFSD12, MGRN1, MIB2, MICAL1, MICAL2, MICU1, MIDN, MIEN1, MIGA2, MIIP, MINK1, MKLN1, MKNK2, MLF2, MLLT10, MMP25, MMS19, MNT, MOB3C, MON2, MOSPD2, MOSPD3, MPND, MPZ, MRFAP1L1, MROH6, MRPL16, MRPL55, MRPS34, MRPS6, MRTFA, MSH6, MSI2, MSL1, MSR1, MSRB1, MTCH1, MTG1, MTMR1, MTMR10, MTMR14, MTMR3, MTSS1, MTURN, MUS81, MVD, MX2, MXD1, MXD4, MXI1, MYBL1, MYD88, MYL4, MYL6, MYLIP, MYO19, MYO1F, MYO5A, MYOM2, MZB1, MZF1, N4BP1, N4BP2L1, N4BP2L2, NAPA, NAPRT, NBN, NCF4, NCKAP1L, NCOA1, NCOR2, NDEL1, NDRG1, NDST1, NDUFAF3, NDUFB10, NDUFB11, NECAB1, NECAP2, NEDD9, NEK6, NEK9, NELFE, NFATC1, NFE2, NFE2L2, NFIX, NFKBIA, NFKBIZ, NFYA, NGLY1, NHERF1, NIN, NINJ2, NIPBL, NLRC5, NLRP1, NMRK1, NMT1, NOL4L, NPL, NPTN, NR1H2, NR3C1, NR4A2, NRBP1, NRDC, NSD1, NSD3, NSFL1C, NT5C, NTNG2, NUDT5, NUP133, NUP214, NUP98, NXF1, OAS2, ODF2, OGA, OGG1, OGT, OMG, ORAI3, OS9, OSBP2, OTUD5, OTX1, OXA1L, OXNAD1, OXSR1, P2RX1, P4HB, P4HTM, PACS1, PACSIN2, PADI2, PAG1, PAIP2, PAK1, PAN3, PAQR4, PARP10, PARP9, PASK, PATL2, PATZ1, PCNX1, PCNX3, PCTP, PCYT2, PDE4D, PDE7A, PDLIM7, PEPD, PER1, PEX5, PFDN5, PFKFB2, PFKFB3, PFKFB4, PFKL, PFKP, PGAP6, PGGHG, PGS1, PHB2, PHF1, PHF19, PHF21A, PHKA2, PHKB, PHPT1, PHTF1, PHYKPL, PIGG, PIGQ, PIGS, PIH1D1, PIK3CB, PIK3CG, PIK3R1, PIK3R5, PIM1, PINK1, PIP4K2A, PIP4P1, PIP4P2, PITPNA, PITPNC1, PJA1, PKIG, PLAA, PLAUR, PLB1, PLCG2, PLD3, PLEKHM2, PLEKHO1, PLSCR1, PLTP, PLXDC2, PLXNC1, PML, PNISR, PNKD, PNKP, PNPLA2, PNRC1, POLB, POLG, POLR1D, POLR2A, POLR2G, POLR3E, POR, POU2F2, PPCDC, PPFIA1, PPIL2, PPM1A, PPM1M, PPP1CB, PPP1R10, PPP1R12A, PPP1R18, PPP1R21, PPP1R9B, PPP2R2A, PPP2R3C, PPP6C, PPP6R1, PPP6R2, PPP6R3, PRDM1, PRDM2, PREX1, PRG2, PRKACA, PRKAG2, PRKAR1B, PRKCB, PRKCH, PRKD2, PRMT2, PRMT2IP, PROK2, PRPF38B, PRPF8, PRR5L, PRRC2A, PRRC2B, PRXL2B, PSMA3, PSMA7, PSMB4, PSMB7, PSMB8, PSTPIP1, PTBP1, PTGS1, PTGS2, PTK2B, PTMS, PTPA, PTPN18, PTPN4, PTPN6, PTPRC, PTPRE, PWWP2A, PXK, PXN, PXYLP1, PYGL, PYROXD2, QKI, QPCT, QSOX1, QTGAL, QTRT1, R3HDM4, RAB11FIP4, RAB18, RAB24, RAB2A, RAB37, RAB40C, RAB5IF, RABEP2, RABGAP1L, RABGGTA, RAF1, RALGAPA2, RALGAPB, RAP1GAP2, RARA, RASGRP2, RASSF1, RASSF5, RBBP6, RBCK1, RBL2, RBM18, RBM22, RBM25, RBM26, RBM33, RBM38, RBM47, RBM5, RBP5, RCE1, RCOR3, REEP5, RELA, RELL1, RELT, REPS2, RER1, RESF1, REXO1, REXO2, RFNG, RFX2, RFX3, RGL2, RGL4, RGS14, RGS18, RGS19, RGS3, RHBDD2, RIC1, RIC8A, RICTOR, RILP, RIN3, RIPOR1, RIPOR2, RIPOR3, RIT1, RNASEH2C, RNASET2, RNF10, RNF111, RNF123, RNF135, RNF146, RNF149, RNF166, RNF167, RNF175, RNF40, RNF41, RNF44, RPLP2, RPRD2, RPS6KB2, RRP12, RSBN1, RSF1, RTN2, RUNX1, RXRA, S100A8, SAMD3, SAMSN1, SAP30L, SARAF, SART1, SAT1, SAT2, SATB1, SBNO2, SCAF4, SCAMP3, SCLT1, SCML4, SCO2, SCPEP1, SCRN2, SDC2, SDF4, SDHAF2, SEC16A, SEC23IP, SEC24C, SEC61A2, SELENBP1, SEMA4A, SEMA4D, SEMA7A, SENP6, SEPHS2, SEPTIN5, SEPTIN6, SEPTIN9, SERPINA1, SERTAD2, SESN3, SETX, SF1, SFT2D1, SGSH, SH2D3C, SH3BGRL, SH3BGRL3, SH3BP5L, SHFL, SHKBP1, SIGIRR, SIK3, SIPA1, SIPA1L1, SIPA1L2, SIRT7, SKIC8, SLA, SLC10A3, SLC12A9, SLC15A3, SLC15A4, SLC19A1, SLC1A5, SLC20A1, SLC25A28, SLC25A39, SLC25A44, SLC25A46, SLC27A3, SLC29A1, SLC2A9, SLC35A4, SLC35H1, SLC36A4, SLC38A1, SLC38A10, SLC38A5, SLC39A13, SLC39A3, SLC39A7, SLC3A2, SLC44A1, SLC44A2, SLC45A4, SLC4A2, SLC66A2, SLC6A6, SLC75A1, SLC7A6, SLC9A1, SLC9A8, SLC9D1, SLCO3A1, SMAD3, SMAD4, SMAP2, SMARCC2, SMARCD3, SMCHD1, SMIM24, SMOX, SND1, SNRK, SNRNP25, SNRNP40, SNRNP70, SNU13, SNX13, SNX8, SORL1, SORT1, SOS2, SP110, SPATA20, SPG11, SPIDR, SPINT2, SPOCK2, SPON2, SPSB3, SPTAN1, SPTBN1, SRA1, SRBD1, SREBF1, SREBF2, SREK1, SRF, SRP54, SRPK1, SRPRA, SRSF1, SRSF7, SSH3, SSNA1, ST6GALNAC4, ST6GALNAC6, STAB1, STAT1, STAT6, STIM1, STIMATE, STK11, STK32C, STK38L, STK40, STRN4, STX10, STX3, STX4, STXBP2, STXBP3, SULF2, SUN2, SUPT5H, SUPT6H, SWI5, SYS1, SYTL3, TAB2, TACC3, TAGAP, TAGLN, TAL1, TAMALIN, TANK, TAOK2, TAPBPL, TASOR, TAX1BP1, TBC1D10B, TBC1D14, TBC1D2, TBC1D23, TBC1D25, TBC1D8, TBXAS1, TCEA2, TCF25, TCF3, TCHP, TDP2, TECPR2, TET2, TEX264, TFE3, TGFBR1, THAP4, THBS1, THBS3, THEMIS2, THRA, TIAM2, TIFA, TIMP1, TIMP2, TIPARP, TKTL1, TLE3, TLE4, TLE5, TLN1, TLR5, TM2D3, TM6SF1, TM9SF4, TMBIM6, TMCC1, TMCC2, TMCC3, TMED5, TMEM123, TMEM131, TMEM164, TMEM222, TMEM223, TMEM234, TMEM248, TMEM260, TMEM63A, TMEM63B, TMEM80, TMUB1, TNFRSF14, TNFRSF4, TNFSF12, TNFSF13, TNFSF13B, TNFSF8, TNIK, TNIP1, TNNI2, TNNT3, TNRC6B, TNS1, TOLLIP, TOM1, TOMM40L, TPCN2, TPM2, TPP1, TPR, TRA2A, TRABD, TRABD2A, TRAF1, TRAF3, TRAM1, TRAPPC1, TRAPPC10, TRAPPC14, TRAPPC2L, TREM1, TRIB1, TRIM21, TRIM25, TRIM27, TRIM41, TRIO, TRIP12, TRIR, TRPC4AP, TSC1, TSC22D1, TSC22D3, TSPAN3, TSPAN4, TSPAN5, TSPO, TSSC4, TSTD1, TUBGCP6, TUT7, TXK, TXLNA, TXNDC5, TXNIP, TYMP, U2SURP, UBA7, UBALD1, UBAP2L, UBE2A, UBE2G1, UBE2I, UBR4, UBR5, UBTF, UBXN1, UBXN6, UGP2, ULK1, UMAD1, UNC119, UNC45A, UPF1, UPP1, UQCRQ, UROD, UROS, USB1, USP15, USP16, USP20, USP21, USP28, USP36, USP38, USP48, VAMP2, VAMP4, VASP, VCAN, VCF1, VCL, VCP, VEGFA, VPS13B, VPS13D, VPS16, VPS26B, VPS4A, VPS8, VPS9D1, VWA5A, WAC, WARS1, WAS, WDFY3, WDFY4, WDR1, WDR18, WDR26, WDR33, WDTC1, WHRN, WIPF1, WIPI1, WIPI2, WLS, WNK1, WWC3, WWP2, XAB2, XBP1, XPC, XRN1, YARS1, YIPF1, YJU2B, YLPM1, YPEL5, YTHDF3, ZBTB1, ZBTB17, ZC3H13, ZC3H18, ZCCHC2, ZDHHC18, ZDHHC3, ZEB2, ZFAND3, ZFC3H1, ZFP36L1, ZGLP1, ZMAT2, ZMYM2, ZMYND15, ZNF148, ZNF219, ZNF263, ZNF276, ZNF318, ZNF385A, ZNF516, ZNF580, ZNF646, ZNF76, ZNF775, ZNF800, ZNHIT1, ZRANB2, ZXDC, ZZEF1
Column: supp_gr.216721.116_Supplemental_Data_S2.xlsx-Whole_Blood_IR-TE-CCND3
Caption: Supplemental Material

Paper: PMC5668942 (part 8 of 9)
